Paper: PMC3226065
Gene lists read by software from the paper's tables and supplementary files (Rummagene). Names were converted to human gene symbols, whatever the organism studied; row order is not kept.

Column: v1.xml-Table_1-Gene
Genes (19): ABCC8 EIF2AK3 FOXP3 GCK GLIS3 HNF1B IER3IP1 INS KCNJ11 NEUROD1 NEUROG3 PAX6 PDX1 PTF1A RFX6 SLC19A2 SLC2A2 WFS1 ZFP57
